Source: Rummagene, which extracts columns of genes from supplementary tables. Genes are given as human symbols even where the study used another organism, and not in the table's order.

Genes (17): DHX37, DHX34, DDX24, DDX1, DHX9, DHX30, DHX58, DDX3X, DDX54, DDX17, DDX11, DDX23, DDX47, DDX6, DDX50, DDX59, DHX16
Column: fnmol-17-1414949.nxml-Table_1-Gene_name

Genes (27): DDX41, DDX11, DDX19B, DDX19A, DDX27, EIF4A1, DDX5, DDX10, DDX28, DDX21, DDX42, DDX23, DDX6, DDX43, DDX1, DDX25, DDX17, DDX3X, DDX31, DDX18, DDX24, DDX4, DDX20, DDX46, DDX39A, EIF4A2, DDX3Y
Column: fnmol-17-1414949.nxml-Table_2-Gene

Genes (27): DDX52, DHX16, DHX30, DHX15, DDX47, DDX50, DDX55, DHX40, DHX36, DHX35, DDX56, DDX51, DDX54, DHX9, DHX29, EIF4A3, DHX8, DHX33, DHX34, DDX53, DDX59, DHX38, DHX58, DHX57, DHX37, RIGI, DDX49
Column: fnmol-17-1414949.nxml-Table_2-Gene_1

Genes (20): DDX20, DDX5, EIF4A2, DDX19A, DDX4, DDX18, DDX10, DDX27, DDX25, EIF4A1, DDX24, DDX21, DDX17, DDX3Y, DDX6, DDX19B, DDX11, DDX23, DDX3X, DDX1
Column: fnmol-17-1414949.nxml-Table_3-Unnamed_0

Genes (19): DDX42, RIGI, DDX53, DDX28, DDX43, DDX50, DDX54, EIF4A3, DDX39A, DDX56, DDX31, DDX51, DDX55, DDX52, DDX59, DDX41, DDX46, DDX49, DDX47
Column: fnmol-17-1414949.nxml-Table_3-Unnamed_5

Genes (16): DHX33, DHX8, DHX15, DHX29, DHX30, DHX57, DHX34, DHX40, DHX58, DHX38, DHX32, DHX36, DHX16, DHX37, DHX9, DHX35
Column: fnmol-17-1414949.nxml-Table_3-Unnamed_10

Paper: PMC11324592
